Source: Rummagene, which extracts columns of genes from supplementary tables. Genes are given as human symbols even where the study used another organism, and not in the table's order.

Genes (240): ACTB ADNP AHCTF1 AIFM1 AKAP8 AKAP8L APC ATAD3A BRCA2 BRIX1 CAD CCT6A CENPB CHD4 CTCF CUL1 DAP3 DDX17 DDX18 DDX21 DDX3X DDX5 DDX50 DDX54 DHX15 DHX30 DHX36 DHX9 DICER1 DNAJA1 DNAJA2 DNAJC10 DYNC1H1 E2F7 EBNA1BP2 EHMT1 EMD FANCI FBLL1 FLNA FMR1 FTSJ3 GCN1 GFI1 GNL3 GSE1 GTF3C1 GTF3C3 GTF3C4 GTPBP4 GZF1 H1-2 H1-4 HDAC1 HDAC2 HEATR1 HIC2 HMG20A HMG20B HNRNPC HNRNPD HNRNPF HNRNPK HNRNPM HNRNPU HNRNPUL1 HSPA1A HSPA5 HSPA8 HSPA9 HSPD1 IGF2BP1 ILF2 IPO4 IRS4 KAT6A KDM1A KIF11 KPNB1 KRI1 KRR1 LARP1 LAS1L LBR LMNB1 LONP1 LTN1 MAP1B MAP7D1 MATR3 MCM3AP MDN1 MGA MKI67 MRE11 MRPS2 MRPS22 MRPS27 MRPS5 MRPS9 MSH2 MTA2 MTREX MYBBP1A MYH10 MYH9 NCAPD3 NCBP1 NISCH NKRF NOC2L NOC3L NOC4L NOL9 NOM1 NOP2 NOP53 NOP56 NOP58 NR2F2 NSD1 NUCLEOLIN NUMA1 NUP188 NUP205 NUP214 OBI1 PABPC1 PABPC4 PDCD11 PELP1 PES1 PHF21A PI4KA POLR2A POLRMT PPP2R1A PRDM15 PRKDC PRMT1 PRMT5 PRPF8 PSMC4 PTCD3 PUM3 PWP1 RAD50 RAI1 RANBP2 RBFOX3 RBM10 RBM14 RBM28 RBM39 RBM4B RCOR1 RCOR2 RCOR3 RIF1 RPL10A RPL3 RPL4 RPL5 RPL6 RPL7 RPL7A RPL8 RPLP0 RPS2 RPS3 RPS3A RPS4X RPS6 RPS8 RRP12 RRP1B RRS1 RSL1D1 SEC16A SENP1 SENP3 SETD2 SF3B1 SF3B2 SF3B3 SLC25A13 SLC25A5 SLC25A6 SLK SMARCA4 SNRNP200 SON SPTAN1 SPTBN1 SSRP1 SUGP2 SUN2 SUPT16H SURF6 SYNCRIP TASOR TASOR2 TENT4B TEX10 TOP2B TPR TRIM21 TRIM28 TRRAP UBA52 UBR5 URB1 USP7 USP9X UTP20 WAPL WDR18 WDR6 WDR77 XRN2 YBX1 YBX3 ZBTB11 ZBTB2 ZBTB24 ZDBF2 ZFP62 ZFR ZKSCAN1 ZKSCAN8 ZMYM2 ZMYM3 ZNF184 ZNF189 ZNF24 ZNF281 ZNF516 ZNF644 ZNF668 ZNF770
Column: 41467_2018_3817_MOESM4_ESM.xlsx-SAINT_Output-PreyGene
Caption: To gain more insight into how GFI**1**  Supplementary Data 1

Genes (6): HDAC1 HDAC2 KDM1A MRE11 PRMT1 RAD50
Column: 41467_2018_Article_3817.nxml--Gene_symbols
Caption: To gain more insight into how GFI**1**  Selected Gfi1 binding partnersLSD1CoRest1CoRest3HDAC1HDAC2DDR-related ProteinsDNA-PKMRE11PRMT1RAD50

Paper: PMC5897347
